Paper: PMC6987209
Source: Rummagene, which extracts columns of genes from supplementary tables. Genes are given as human symbols even where the study used another organism, and not in the table's order.

Column: 41598_2020_Article_58030.nxml--Gene_Name
Caption: a strong bias on our experimental data (“default”, plasma 0.3, liver 0.3, prior evidence 0.**2**)  Top 10 biomarker candidates with annotated protein function, sign of regulation in liver on RNA level (LR), in liver on protein level (LP), and in plasma on protein level (PP) after 12 weeks of CDAA vs. CSAA dietADAMTSL2C7LGALS3BPCOL6A1APCSCLUCOL6A2CPQPIGRPLTP
Genes (10): ADAMTSL2, APCS, C7, CLU, COL6A1, COL6A2, CPQ, LGALS3BP, PIGR, PLTP

Column: 41598_2020_58030_MOESM3_ESM.xlsx-Supplementary_Table_S3-Unnamed_2
Caption: human homolog and were detected in liver and plasma (see Methods, and Supplementary Table **S3**)  Supplementary Table S3
Genes (114): ACTC1, ADAMTSL2, AFM, AGT, AHSG, ALAD, ALDH8A1, ALDH9A1, ALDOA, ALDOB, ANXA2, APCS, APOA4, APOC2, APOC3, APOH, APOM, ARG1, ARPC5, ASL, B2M, C1R, C6, C7, C8A, C8B, C8G, C9, CA1, CA2, CFH, CFHR3, CFHR4, CFI, CLU, COL1A1, COL6A1, COL6A2, CP, CPQ, CST3, CTSA, CTSS, DPP4, DPYS, EEF1A1, EFEMP1, EGFR, ERP44, EYS, F10, FAH, FBLN1, FBLN5, FGG, FGL1, GC, GPX1, GPX3, GSN, HGD, HP, HPR, HPX, HSPA4, HSPA5, ICAM1, IGF2R, IGFALS, LAMP2, LAP3, LCP1, LGALS3BP, LMNA, LUM, LYVE1, MAN2B1, MMP2, MSN, MTHFD1, NCAM1, NIT1, NUCB1, ORM1, ORM2, PIGR, PKM, PLTP, PLXDC2, PLXNB2, PON1, PROC, PSAP, PSMB1, PSMB7, PSMB9, PTPRF, PYGM, RARRES2, RBP4, SERPINA6, SERPIND1, SERPINF1, SERPINF2, SLC3A2, THBS1, TKT, TTR, UGP2, UROC1, VAT1, VCL, VTN, VWF
